Paper: PMC7236286
Source: Rummagene, which extracts columns of genes from supplementary tables. Genes are given as human symbols even where the study used another organism, and not in the table's order.

Column: 40478_2020_947_MOESM3_ESM.docx-0-Gene_name
Caption: performed pathway analysis using 24 FG genes to understand processes unaffected in HDLS (Figure S**1**)  Additional file 3: Supplementary Table S1. Gene names and the generic functions of 75 genes exclusively altered in frontal cortex white matter of HDLS. The gene symbol and RefSeq accession numbers are shown on the left. The genes were categorized by their generic function using MetaCore™. P-value was calculated by one-way ANOVA. (Blue font – up-regulated, red font – down-regulated; MGnD – transcripts positively (+) or negatively (−) associated with MGnD microglial phenotype
Genes (45): C4A, NAV2, JUN, MAGI3, P3H2, LARGE1, SPINT1, PROS1, SBF2, SLC7A8, SPIRE1, TRIM47, MLPH, HEXB, GRAP, SYTL1, ABCC3, ZFPM1, TMEM86A, LMO2, SESN1, MAFB, ABCA1, CST7, CTSD, GAL3ST4, CXCR4, GPNMB, USP2, CHST7, DAB2, LGALS3, PTMS, TENT5C, SALL3, APOE, PTGFRN, H2AC4, TMEM100, CTNNA2, EGR2, TMEM204, RNF180, GMFB, CCL4

Column: 40478_2020_947_MOESM3_ESM.docx-1-Gene_name
Genes (21): ABI1, APBB2, KCNMA1, PALD1, PACC1, TGFA, CMKLR1, ENPP2, GBGT1, SLC6A1, ST3GAL6, OMG, SEC22B, MYOF, TMEM119, RAB3IL1, SLC2A5, NEDD1, GPR34, TMEM144, EXTL3

Column: 40478_2020_947_MOESM4_ESM.docx-0-Gene_name
Caption: understand the molecular pathophysiology (Fig. 5c and d). We also performed pathway analysis using **2**  Additional file 4: Supplementary Table S2. Gene names and the generic functions of 24 genes exclusively altered in frontal cortex gray matter of HDLS. The gene symbol and RefSeq accession numbers are shown on the left. The genes were categorized by their generic functional using MetaCore™. p-value was calculated by one-way ANOVA
Genes (24): PDE3B, TGM1, JARID2, MECP2, NEFL, AHCYL1, SPSB1, CTTNBP2NL, PTPRZ1, PDGFA, AK1, CADM1, UNC13A, NFIA, CARHSP1, TMEM47, DNAJB4, GOLM1, ARHGAP5, JMY, HVCN1, PLA2G15, CCL2, SLC1A3
